Gene lists read by software from the paper's tables and supplementary files (Rummagene). Names were converted to human gene symbols, whatever the organism studied; row order is not kept.

Genes (442): SSR4, RAB5C, MDH1, RPL18A, GNAI3, FGA, SLC7A4, CAPN6, S100B, RPS17, CSNK1A1, SLC39A8, APOA1, ATP6V1A, ATP1A1, KRT7, ARF4, RASAL1, MYO6, ENO1, GNB4, GALK1, APMAP, PTHLH, VDAC1, RBP1, HYOU1, CD47, MUC15, LCN2, ERLIN2, NPTN, ANKRD22, NRAS, ACACB, HSPA5, GALM, UGP2, BPIFB1, PKM, CSN2, OTUB1, ACSS2, VPS35, APOH, ABHD5, GK5, RACK1, XDH, HLA-DRA, RPL6, SDS, RAB7A, ANXA6, PIGR, HSD17B7, LPL, NAPA, TXN, FAM114A1, INMT, EIF5, LPO, NSDHL, RAB27B, CLTC, C4A, RAP2B, RPL3, APOC3, HDLBP, RPS6, STXBP2, CYBRD1, AIFM2, BZW2, RAB31, PNPLA3, SAA1, BSCL2, AGR2, BTN1A1, SLC36A2, RPS5, RPL7, RPN1, ARL1, HSPD1, RAB2A, MYL12B, TPD52L1, PSMC3, GGT1, KRT9, PDXK, SLC5A9, CDC42, ABCG2, ATOX1, HSPB1, CEACAM1, SEC22B, VAT1, GNAO1, ARCN1, CARHSP1, PSMD6, HSPA8, DHRS1, BSG, MUC1, MVP, ERP29, ATP13A4, YWHAB, INPP5A, MELTF, CNNM3, PCBP1, KRT1, MOB1A, RALB, OSBPL1A, ALDH2, LPCAT1, RAB10, CYB5R3, SLC28A3, RAB8B, ANXA11, SLC1A1, STX7, PGK1, COX7A2, CLU, EZR, ELANE, RPS12, HLA-B, FARSB, DPP4, RALA, LRRC26, ALDH1A1, APOC2, ARHGAP1, EIF4G1, SLC44A2, IGK, HBB, PPIA, TLR2, RAB21, CSN3, PSMC1, RPL7A, IL4I1, ATP5F1A, GFPT1, RPS27A, CD5L, SLC5A1, ALDH3B2, RPS20, EEF1G, CLDN3, ARL3, RPS27, HPCAL1, LYZ, YES1, FLNA, PRDX6, CAPN5, FERMT2, RAB22A, ACO1, GAPDH, GALE, RPS9, RAB14, SLC29A1, HSP90AA1, DNAJB9, FGFBP1, RNH1, PSEN1, RRAS2, TOM1L1, CD36, RPL9, CANX, LRATD2, GNAI2, CYRIA, RPS16, HNRNPK, AUP1, RRBP1, GOLGA7, RAB1A, CYBB, PGLYRP1, ACAA1, RPL4, DYNC1H1, IQGAP1, DHRS3, PRXL2B, ATP13A3, GPAM, GP2, ACTA2, CD63, ARF6, DNAJC5, EEF2, P4HB, GRN, NT5E, RAB3D, ANXA2, PSME1, CNTFR, ALB, BPIFA2, PLIN3, PGD, ANXA4, RPS7, RAB24, WARS1, ACSL6, YKT6, RPS14, RPS19, SLC6A14, CD59, STEAP4, CHMP4B, HM13, FLOT1, STX3, VTN, PDIA4, CHP1, RAB35, RPS3A, YWHAQ, AZU1, ARF5, SLC16A1, SCAMP2, LBP, CNP, ITGAM, VIM, DNAJA2, LSS, ARPC2, GPAT4, PTPRJ, HEBP1, LRRC8C, GMPPB, ARL15, H2BC11, HSP90AB1, NDRG1, THY1, FGB, CA6, CIDEA, TMEM43, HSD17B11, RP2, SNAP23, IGL, RPS8, BCAP31, APOD, STOM, RPL24, SRPRB, ALDOA, PARK7, SYNCRIP, DNAJC3, PSMD3, S100A12, CALR, SEC14L1, FASN, HACD3, RPL10, RPS3, METTL9, SOAT1, RPS2, CAB39L, ACTR1A, CD46, PLIN2, CSN1S1, SLC3A2, OLFM4, DPM1, GPX3, APOE, RPLP2, AP1B1, APOA2, ANXA7, S100A8, RPL12, ALOX15, YWHAE, GLIPR2, SLC34A2, RAB1B, C3, FLNB, P2RX7, SERPINB1, PIP4K2C, CAT, ATP6V0D1, OS9, ATP5F1B, LAP3, SLC75A1, FGG, TXNDC5, LCP1, RPL22, EEF1A1, GNA11, MYL6, RAB13, ACSL1, CD14, ABHD14B, PSMC2, UBE2M, TMT1A, VCP, PRSS8, ENPP3, CAP1, SLC6A8, CRISP3, EHD1, GPD1, ESYT1, CD55, SPCS2, EHD4, RPL35A, DNASE1L1, CRABP2, EPHX1, EIF3F, FABP3, PDIA3, CD81, MYH9, PCBP2, RAB9A, RHOA, LTF, CCT4, MLEC, CCL28, SURF4, CIB1, NUCB2, RPL30, NAPG, ENTPD3, GNB1, ANO10, SERPINA3, CD9, EIF5A, TC2N, RPL13A, LALBA, SELENBP1, MYOF, LRRC57, RAB11B, S100A2, SNAP29, JCHAIN, TPRG1L, SEC61A1, HHIPL2, KRT2, ACSL3, PRDX5, VNN2, CAPS, MUC4, YWHAZ, LYN, MPO, RPL31, ANXA3, CNDP2, GPX4, RDH11, MTHFD1, FAF2, KRT10, PRKG2, MFGE8, ACACA, RPS26, RPL36, PFKL, RHOF, GIPC2, GNA13, NOMO3, RAP2C, NHERF1, FOLR1, APOA4, RAB33B, GNAI1, DARS1, RHOC, RRAS, SCCPDH, MARCKSL1, GSN, ATP2B2, EIF4H, RPN2, RAC1, TUBA4A, SEC11C
Column: mmc1.xlsx-Table_S1-Gene_name
Caption: Supplementary Data

Paper: PMC4509926
